Source: Rummagene, which extracts columns of genes from supplementary tables. Genes are given as human symbols even where the study used another organism, and not in the table's order.

Genes (36): ACP1, ADAM9, ADAMTS2, ADGRG1, APP, BSG, CASP3, CCND1, CD44, CDK6, CDKN1A, COL1A1, COL1A2, COL4A2, COL5A1, COL8A1, CRKL, CXCL12, DICER1, DKK1, ERBB2, ESR1, F2, HES1, HMGA2, HMOX1, IL6R, IRS1, ITGB3, KRAS, LAMC1, LMNB1, MET, MIF, NOTCH1, SPRED1
Column: fcvm-09-923081.nxml--Unnamed_5
Caption: experimentally validated target genes of the shared miRNA, to identify functional miRNA cargo candidates (**Table 1**)  miRNA cargo shared by HCAEC and HAMVEC extracellular vesicles and their validated gene targets involved in angiogenesis, proliferation, and barrier functionBarrier functionACP1ADAMTS2COL1A1COL1A2COL8A1DICER1F2HMOX1ITGB3LOXL2MYCNRASPDGFBPTGS2RASSPARCTGFBR1TGFBR2THBS1APPCD44CDKN1ADKK1NR4A2VEGFACXCL12PLAUPTENSPRED1

Genes (30): LEFTY1, LOXL2, MTRR, MYC, NR4A2, NRAS, PDGFA, PDGFB, PLAU, PRDM1, PRKACB, PTEN, PTGS2, RECK, RELA, RHOB, RHOG, SMAD3, SMAD4, SMAD5, SPARC, STK4, TGFBR1, TGFBR2, THBS1, TLR4, TNFAIP3, VCAM1, VEGFA, VIM
Column: fcvm-09-923081.nxml--Unnamed_6

Genes (28): ACP1, ADAMTS2, APP, CD44, CDKN1A, COL1A1, COL1A2, COL8A1, CXCL12, DICER1, DKK1, F2, HMOX1, ITGB3, LOXL2, MYC, NR4A2, NRAS, PDGFB, PLAU, PTEN, PTGS2, SPARC, SPRED1, TGFBR1, TGFBR2, THBS1, VEGFA
Column: fcvm-09-923081.nxml--Unnamed_7

Paper: PMC9343725
